Paper: PMC4058013
Source: Rummagene, which extracts columns of genes from supplementary tables. Genes are given as human symbols even where the study used another organism, and not in the table's order.

Column: oncotarget-05-2390-s002.xls-supp_table_2-Unnamed_4
Caption: assays (Fig.2C) and significantly delayed onset of tumor formation and slower growth rates (Fig.2D; **Sup Table S1**)
Genes (384): AASS, ABCC4, ACOT9, ADAP2, ADGRF5, ADORA1, ALDH4A1, ANKHD1, ANKRD10, ANKRD16, ANKRD28, ANOS1, AP3D1, AP3S2, APLP1, APOLD1, APP, AQP11, ARAF, ARHGEF18, ARHGEF39, ARID3A, ARL3, ARL5B, ARRDC2, ASB13, ASB9, ASPM, ATG4D, ATM, ATP5F1C, ATP5F1D, ATP5IF1, ATXN2L, B3GNT6, B4GALT7, BACC1, BACE2, BCKDHB, BMERB1, BMP4, BRI3BP, BTG3, C18orf54, C4BPB, CAPRIN2, CASP4, CAV1, CBR4, CC2D1B, CCDC120, CCNA1, CCNH, CD59, CD99L2, CDA, CDIP1, CDR2L, CENPV, CFAP298, CHAF1B, CHST4, CIRBP, CITED4, CKAP2, CLCN4, CLDN23, COG3, COL13A1, COL6A2, COPE, CPQ, CRISPLD2, CSF2RA, CSNK1G2, CSTB, CTSV, CX3CL1, CXorf38, CYP1A1, CYP26B1, CYP4V2, CZIB, DENND2D, DEPDC1B, DGKD, DHCR7, DIAPH3, DIS3, DKK3, DLG4, DLGAP4, DNAL1, DNMT3B, DOCK1, DOCK7, DONSON, DSTYK, DUSP23, DYNC1H1, EBPL, EEF1A2, EFNA4, EFNB3, ELF1, ELK1, EMC6, ENAH, EPDR1, EPGN, EPS8L1, ESD, ESYT2, EXOSC8, EXT2, FAM13A, FAM156A, FAM241B, FAM50B, FANCB, FBXO4, FGFR3, FICD, FILIP1L, FMNL3, FNDC3A, FPR1, FTSJ1, G3BP2, GALNT12, GAS6, GCDH, GK, GLS, GMDS, GPBP1L1, GPKOW, GRK4, GTF3A, GTPBP6, GYG2, HCCS, HEATR1, HEMK2, HIGD1A, HLA-DPA1, HLA-DRA, HLA-DRB4, HMGB1, HMGCR, HOXB7, HSD3B7, HSF2BP, HSPD1, IDS, IFT27, IKZF5, IL7R, ILF3, INAVA, INSIG1, ITM2B, KCTD12, KDM5C, KIF1B, KLF10, KLHDC8B, KLHL28, KRT86, L3HYPDH, LAPTM5, LDLR, LIAS, LIPG, LMTK3, LPIN1, LRRC40, MACROD1, MAGED1, MAP2K2, MASTL, MATCAP2, MAU2, MBNL2, MCM10, MED16, MERTK, MESP1, METTL9, MFSD12, MICOS13, MIS18A, MIS18BP1, MMP9, MPLKIP, MPZL1, MPZL2, MRE11, MRPS25, MRPS31, MSRB2, MT1M, MTIF3, MTRF1, MUC21, MYOF, NAA16, NAAA, NAT1, NAV1, NBL1, NDUFA13, NDUFAF4, NDUFB11, NDUFS7, NFIC, NINJ2, NKIRAS1, NMT2, NNT, NOMO3, NOS3, NR3C1, NRDC, NSF, NUMA1, OPRL1, P3H4, PALM, PANX2, PAOX, PCIF1, PCSK9, PCYT2, PDCD4, PDE8B, PDHA1, PEX7, PGLS, PHETA1, PHF11, PIAS4, PIBF1, PICALM, PIP4K2A, PLAUR, PLCG1, PLP2, PLPP2, PLPP3, PMP22, POLA1, PPP1CB, PPP1R3C, PQBP1, PRDX4, PRPH, PRPS2, PRSS12, PRSS23, PSMG1, PSTPIP2, QTGAL, RAB22A, RAB9A, RAD51C, RASSF2, RBMS3, RDH10, RFXANK, RFXAP, RNASEH2A, RNF112, ROPN1L, RPL21, RPL32, RPS6KA3, RPUSD1, RRAGB, RRP1B, RSRP1, RUVBL1, SAA1, SALL2, SBF2, SCD, SDF2L1, SELENOM, SF3A2, SH3KBP1, SH3RF2, SIX4, SLC11A2, SLC25A23, SLC25A3, SLC29A2, SLC35A2, SLC35E1, SLC38A6, SLC7A6, SLC9A7, SLC9D1, SMARCA4, SMC6, SMIM11, SMPD1, SMS, SON, SORL1, SPANXA1, SPANXB1, SPARC, SSBP4, ST3GAL5, ST7, STAM, STARD13, STX10, SUGP2, SUMO3, SUPT3H, SUV39H1, SWI5, SYAP1, SYNE3, SYNJ1, TCF3, TDP1, TESK1, TFIP11, TGDS, THAP10, THBS2, THNSL1, TIGAR, TIMM17B, TIMP1, TIPE1, TMEM14A, TMEM154, TMEM208, TMEM50B, TMTC4, TNFRSF21, TNRC6B, TOM1L2, TPR, TPT1, TRAF1, TRIM13, TSPAN33, TSPYL5, TTC17, TUB, TUBGCP3, TUT4, TYK2, UBAC2, UBE2K, UBXN6, UGGT2, UNC119, UNC93B1, USP1, UXT, VAMP4, VEZF1, VPS36, WBP4, WLS, XAB2, YIPF1, YME1L1, ZFC3H1, ZFHX4, ZFPM1, ZHX2, ZMYM5, ZNF319, ZNF594, ZNF627, ZNF69, ZNF692, ZSWIM4

Column: oncotarget-05-2390-s002.xls-supp_table_3-Unnamed_1
Caption: assays (Fig.2C) and significantly delayed onset of tumor formation and slower growth rates (Fig.2D; **Sup Table S1**)
Genes (36): ELF1, ENAH, EPS8L1, ESD, EXOSC8, FAM13A, FBXO4, FILIP1L, FMNL3, FNDC3A, GAS6, GCDH, GLS, GMDS, GPBP1L1, GRK4, GTF3A, GTPBP6, HEATR1, HMGB1, HMGCR, HSD3B7, IDS, IKZF5, ILF3, INSIG1, ITM2B, KCTD12, KIF1B, KLHL28, LDLRAP1, LIPG, MAU2, MYOF, SYBU, WLS

Column: oncotarget-05-2390-s002.xls-supp_table_3-Unnamed_2
Caption: assays (Fig.2C) and significantly delayed onset of tumor formation and slower growth rates (Fig.2D; **Sup Table S1**)
Genes (48): CPQ, DSTYK, LPIN1, LRRC40, MACROD1, MAP2K2, MBNL2, MED16, METTL9, MRE11, MRI1, MRPS25, MRPS31, MTIF3, MTRF1, NAA16, NAV1, NDUFA13, NDUFS7, NFIC, NHLRC3, NINJ2, NNT, NR3C1, NRDC, NUMA1, PAOX, PCID2, PCIF1, PCSK9, PCYT2, PDCD4, PEX7, PGLS, PHF11, PIAS4, PIBF1, PICALM, PLPP2, PLPP3, POLR1D, PPP1CB, PRSS12, PRSS23, RAB22A, RBMS3, RFXANK, RFXAP

Column: oncotarget-05-2390-s002.xls-supp_table_3-Unnamed_3
Caption: assays (Fig.2C) and significantly delayed onset of tumor formation and slower growth rates (Fig.2D; **Sup Table S1**)
Genes (60): RNASEH2A, RNF112, RPL21, RPL32, SBF2, SCD, SF3A2, SIX4, SLAIN1, SLC25A23, SLC29A2, SLC35E1, SLC38A6, SLC9D1, SMARCA4, SMC6, SORL1, SREBF1, SSBP4, ST7, STARD13, STX10, SUGP2, SUPT3H, TDP1, TFIP11, THBS2, TIPE1, TMEM135, TMEM14A, TMEM154, TMTC4, TNRC6B, TPR, TPT1, TRAF1, TRIM13, TTC17, TUBGCP3, TUT4, TYK2, UBAC2, UBXN6, UGGT2, UNC93B1, USP1, VAMP4, VEZF1, VPS36, WBP4, WDR90, XAB2, YIPF1, ZFC3H1, ZFHX4, ZHX2, ZNF627, ZNF69, ZNF692, ZSWIM4

Column: oncotarget-05-2390-s002.xls-supp_table_3-Unnamed_4
Caption: assays (Fig.2C) and significantly delayed onset of tumor formation and slower growth rates (Fig.2D; **Sup Table S1**)
Genes (49): ACOT9, ADAP2, ADORA1, ALDH4A1, ANKRD16, AP3S2, APLP1, APOO, APP, AQP11, ARAF, ARID3A, ARL5B, ASB13, ASB9, ATP5F1C, ATP5IF1, B3GNT2, B3GNT6, B4GALT7, BACE2, BRI3BP, BTG3, C1QTNF9B, CCDC120, CCDC134, CD99L2, CDA, CDR2L, CENPV, CHAF1B, CHST4, CITED4, CLCN4, CLDN23, COL6A2, CRISPLD2, CSF2RA, CSTB, CTSV, CX3CL1, CYP1A1, CYP26B1, DACT3, DENND2D, DKK3, DLG4, DNAL1, DONSON

Column: oncotarget-05-2390-s002.xls-supp_table_3-Unnamed_5
Caption: assays (Fig.2C) and significantly delayed onset of tumor formation and slower growth rates (Fig.2D; **Sup Table S1**)
Genes (44): ADGRF5, ANOS1, DUSP23, DYRK1A, EEF1A2, EEPD1, EFNA4, EFNB3, ELK1, EPDR1, EPGN, EXT2, FAM156A, FAM50B, FANCB, FGFR3, FICD, FPR1, FTSJ1, G3BP2, GALNT12, GK, GPKOW, GYG2, HCCS, HIGD1A, HLA-DPA1, HLA-DRA, HLA-DRB4, HOXB7, HSF2BP, HSPD1, IL7R, KDM5C, KLF10, KLHDC8B, KRT86, LAPTM5, LIAS, LMTK3, MATCAP2, PHETA1, TMEM208, UBE2K

Column: oncotarget-05-2390-s002.xls-supp_table_3-Unnamed_6
Caption: assays (Fig.2C) and significantly delayed onset of tumor formation and slower growth rates (Fig.2D; **Sup Table S1**)
Genes (62): EEF1AKMT1, HEMK2, IFT27, MAGED1, MASTL, MCM10, MERTK, MESP1, MMP3, MMP9, MPZL1, MPZL2, MSRB2, MT1M, NAAA, NAT1, NBL1, NDUFB11, NKIRAS1, NMT2, NOMO3, NOS3, OPRL1, P3H4, PALM, PANX2, PDE8B, PDHA1, PID1, PIP4K2A, PLAUR, PLCG1, PLP2, PMP22, POLA1, PPP1R3C, PQBP1, PRDX4, PRPH, PRPS2, PSMG1, PSTPIP2, RAB9A, RAD51C, RASSF2, RDH10, ROPN1L, RPS6KA3, RPUSD1, RRAGB, RRP1B, RUVBL1, SAA1, SALL2, SDF2L1, SELENOM, SH3KBP1, SH3RF2, SLC11A2, SLC25A3, SLC7A6, SLC9A7

Column: oncotarget-05-2390-s002.xls-supp_table_3-Unnamed_7
Caption: assays (Fig.2C) and significantly delayed onset of tumor formation and slower growth rates (Fig.2D; **Sup Table S1**)
Genes (36): DYNLT2B, EMC6, EVA1A, SLC35A2, SMPD1, SMS, SNAI1, SON, SPANXA2, SPANXB1, SPARC, ST3GAL5, STAM, SUMO3, SUV39H1, SYAP1, SYNJ1, TESK1, THAP10, THNSL1, TIMM17B, TIMP1, TMEM50B, TNFRSF21, TOM1L2, TSPAN33, TSPYL5, TUB, UNC119, UXT, VIM, YME1L1, ZFPM1, ZMYM5, ZNF319, ZNF594

Column: oncotarget-05-2390-s002.xls-supp_table_4-Supplementary_Table_S4_GO_classification_of_differentially_expressed_genes
Caption: assays (Fig.2C) and significantly delayed onset of tumor formation and slower growth rates (Fig.2D; **Sup Table S1**)
Genes (241): AASS, ACOT9, ADAP2, ADGRF5, ALDH4A1, AP3D1, APLP1, APP, AQP11, ARHGEF18, ARID3A, ARL3, ARL5B, ASPM, ATG4D, ATM, ATP5F1C, ATP5F1D, ATP5IF1, ATXN2L, B3GNT6, B4GALT7, BACE2, BCKDHB, BTG3, CAPRIN2, CASP4, CAV1, CBR4, CCNA1, CCNH, CDA, CENPV, CHAF1B, CHST4, CIRBP, CITED4, CLCN4, CLDN23, COG3, COL13A1, COL6A2, COPE, CPQ, CRISPLD2, CSF2RA, CSTB, CTSV, CX3CL1, CYP1A1, CYP26B1, CYP4V2, DEPDC1B, DGKD, DHCR7, DIAPH3, DIS3, DKK3, DLGAP4, DNMT3B, DOCK1, DONSON, DUSP23, EBPL, EEF1A2, EFNA4, EFNB3, ELF1, ELK1, EPGN, ESD, EXOSC8, EXT2, FAM13A, FAM156A, FAM50B, FANCB, FMNL3, FTSJ1, G3BP2, GALNT12, GCDH, GK, GLS, GMDS, GPKOW, GTF3A, GTPBP6, HCCS, HEATR1, HIGD1A, HLA-DPA1, HLA-DRA, HLA-DRB4, HMGB1, HMGCR, HOXB7, HSD3B7, HSF2BP, HSPD1, IDS, IKZF5, IL7R, ILF3, INSIG1, ITM2B, KCTD12, KDM5C, KIF1B, KLF10, LAPTM5, LDLR, LIAS, LIPG, LPIN1, MAU2, MED16, MERTK, MESP1, MPZL1, MPZL2, MRE11, MRPS25, MRPS31, MSRB2, MTRF1, NAA16, NAAA, NAV1, NDUFA13, NDUFB11, NDUFS7, NFIC, NINJ2, NNT, NOS3, NR3C1, NUMA1, OPRL1, P3H4, PALM, PANX2, PAOX, PDCD4, PDE8B, PDHA1, PGLS, PIAS4, PICALM, PLCG1, PLPP2, PLPP3, PMP22, POLA1, PPP1CB, PPP1R3C, PQBP1, PRDX4, PRSS12, RAB9A, RAD51C, RASSF2, RDH10, RFXANK, RFXAP, RNASEH2A, RPL21, RPL32, RRAGB, RRP1B, RUVBL1, SAA1, SALL2, SBF2, SCD, SDF2L1, SF3A2, SH3KBP1, SIX4, SLC11A2, SLC25A23, SLC25A3, SLC29A2, SLC35A2, SLC35E1, SLC7A6, SLC9A7, SMARCA4, SMPD1, SON, SORL1, SPANXA1, SSBP4, ST3GAL5, ST7, STARD13, STX10, SUGP2, SUPT3H, SUV39H1, SYNJ1, TCF3, TDP1, TESK1, TFIP11, THBS2, TIMM17B, TMEM14A, TMEM50B, TMTC4, TNFRSF21, TOM1L2, TPR, TPT1, TRAF1, TRIM13, TSPYL5, TTC17, TUB, TUBGCP3, UBE2K, UNC93B1, USP1, UXT, VAMP4, VEZF1, VPS36, WBP4, WLS, XAB2, YIPF1, YME1L1, ZFC3H1, ZFHX4, ZFPM1, ZHX2, ZMYM5, ZNF319, ZNF627, ZNF69, ZNF692

Column: oncotarget-05-2390-s002.xls-supp_table_6-Unnamed_1
Caption: assays (Fig.2C) and significantly delayed onset of tumor formation and slower growth rates (Fig.2D; **Sup Table S1**)
Genes (7): CX3CL1, LDLR, LIPG, MMP3, MMP9, NOS3, TIMP1

Column: oncotarget-05-2390-s002.xls-supp_table_6-Unnamed_2
Caption: assays (Fig.2C) and significantly delayed onset of tumor formation and slower growth rates (Fig.2D; **Sup Table S1**)
Genes (48): APP, ATM, BMP4, CAV1, CDA, CENPV, CSTB, CX3CL1, CYP1A1, ELK1, ESD, FGFR3, FPR1, GAS6, GPKOW, HMGB1, HMGCR, HOXB7, HSPD1, KLF10, LDLR, LDLRAP1, LIPG, MAP2K2, MMP3, MMP9, NFIC, NNT, NOS3, NR3C1, PCSK9, PLAUR, POLA1, SLC11A2, SLC25A3, SLC29A2, SMARCA4, SMPD1, SMS, SNAI1, SORL1, SREBF1, THBS2, TIMP1, TNFRSF21, TPR, TYK2, ZFPM1

Column: oncotarget-05-2390-s002.xls-supp_table_6-Unnamed_3
Caption: assays (Fig.2C) and significantly delayed onset of tumor formation and slower growth rates (Fig.2D; **Sup Table S1**)
Genes (20): APP, CD59, CIRBP, COL6A2, GCDH, GLS, HLA-DPA1, HLA-DRA, KCTD12, MPZL1, NMT2, NR3C1, PLAUR, PLP2, RPS6KA3, SMPD1, SON, TGDS, TIMP1, TPR

Column: oncotarget-05-2390-s002.xls-supp_table_6-Unnamed_4
Caption: assays (Fig.2C) and significantly delayed onset of tumor formation and slower growth rates (Fig.2D; **Sup Table S1**)
Genes (19): ADORA1, ALDH4A1, BMERB1, COL13A1, CPQ, DHCR7, GALNT12, HLA-DPA1, HLA-DRA, LIPG, MPZL2, PLPP2, PRSS23, SALL2, STAM, STARD13, THBS2, TIMP1, TNFRSF21

Column: oncotarget-05-2390-s002.xls-supp_table_6-Unnamed_5
Caption: assays (Fig.2C) and significantly delayed onset of tumor formation and slower growth rates (Fig.2D; **Sup Table S1**)
Genes (13): ANKRD28, ARHGEF18, CASP4, CAV1, EEF1A2, MMP3, NFIC, PLAUR, SPARC, STAM, TIMP1, TNFRSF21, VAMP4

Column: oncotarget-05-2390.nxml--Gene
Caption: induced by KLK5 that may underlie its suppressive effects on the aggressive phenotype of MDA-MB-23**1**  Biochemical pathways and functions affected by KLK5A total of 486-genes responsive to KLK5 were determined by oligonucleotide microarray profiling (Illumina platform). Shown here are selected up- and down-regulated genes and their corresponding functional annotation. The complete list of differentially expressed genes is given in Sup Table S2UPAngiogenesisTHBS2Cholesterol and Lipid MetabolismPCSK9INSIG1SCDLIPGDHCR7LPIN1HMGCRLDLRHSD3B7VAMP4PDE8BACOT9PLCG1InflammationCX3CL1NOS3Proteolysis and Protease InhibitorsMMP-9CTSL2TIMP1PLAURDNA Repair and RecombinationRAD51CHMGB1Positive Regulation of I-kappaB Kinase/NF-kappaB CascadeTRIM13GPR177Nuclear proteinsTSPYL5EEF1A2CITED4SH3KBP1ELK1CCNA1ELF1DNMT3BPDCD4
Genes (34): ACOT9, CCNA1, CITED4, CTSV, CX3CL1, DHCR7, DNMT3B, EEF1A2, ELF1, ELK1, HMGB1, HMGCR, HSD3B7, INSIG1, LDLR, LIPG, LPIN1, MMP9, NOS3, PCSK9, PDCD4, PDE8B, PLAUR, PLCG1, RAD51C, SCD, SH3KBP1, THBS2, TIMP1, TRIM13, TSPYL5, UPP1, VAMP4, WLS
